Paper: PMC7373917
Gene lists read by software from the paper's tables and supplementary files (Rummagene). Names were converted to human gene symbols, whatever the organism studied; row order is not kept.

Column: EHF2-7-1891-s001.docx-0-Unnamed_0
Caption: compared between incident HF and participants who remained free from HF during follow‐up (Table **S1**)  Table S1. Plasma protein levels at baseline examination in participants that developed heart failure (HF) under follow‐up and in those that remained free from HF during follow‐up time. Bold denotes proteins induced by stretch in cardiomyocytes at all time points. See olink proteomics website for the protein biomarkers full name (https://www.olink.com/products/complete‐protein‐biomarkers‐list/). Table S2. Circulating proteins upregulated in incidence of heart failure with corresponding gene expression changes in cultured neonatal rat ventricular myocytes (NRVM)s in response to 1, 4, 12, 24 or 48 hours of cyclic mechanical stretch. Bold denotes proteins induced by stretch in cardiomyocytes at all time points. Table S3. Circulating protein levels in hypertension Table S4. Circulating protein levels and incidence of heart failure Table S5. Incidence of heart failure in hypertensive individuals in relation to baseline levels of a score for GDF‐15 and IL‐6 aggregated levels in a fully adjusted model  Click here for additional data file
Genes (111): AGRP, AR, BSG, CA9, CASP3, CCL19, CCL2, CCL20, CCL3, CCL4, CD40, CD40LG, CD69, CDH3, CDKN1A, CHI3L1, CSF1, CSTB, CTSD, CTSL, CX3CL1, CXCL1, CXCL10, CXCL11, CXCL13, CXCL16, CXCL5, CXCL6, CXCL9, EGF, EGFR, EPO, ESM1, EZR, FABP4, FADD, FAS, FOLR1, FURIN, GAL, GDF15, HGF, ICOSLG, IFNG, IKBKG, IL17RB, IL18, IL1RN, IL2, IL27, IL4, IL6, IL6R, IL7, ITGA1, ITGB1BP2, KITLG, KLK11, KLK6, LEP, LILRB4, LITAF, LYN, MB, MIA, MICA, MMP10, MMP12, MMP3, MMP7, MPO, MYD88, NGF, NPPB, NTRK3, PAPPA, PARK7, PECAM1, PRL, PRSS8, PTPN22, PTX3, REG4, REN, RETN, RNASE3, S100A12, SELE, SELPLG, SIRT2, SPON1, SRC, TEK, TF, TGFA, THPO, TNF, TNFRSF10B, TNFRSF11B, TNFRSF1A, TNFRSF1B, TNFRSF4, TNFSF10, TNFSF11, TNFSF13B, TNFSF14, TRRAP, VEGFD, VIM, WFDC2, XPNPEP2

Column: EHF2-7-1891-s001.docx-1-Protein
Genes (9): CCL20, CHI3L1, CXCL10, CXCL13, FABP4, GDF15, IL6, NPPB, TNFRSF11B
